Paper: PMC11813010
Gene lists read by software from the paper's tables and supplementary files (Rummagene). Names were converted to human gene symbols, whatever the organism studied; row order is not kept.

Column: medi-104-e40255-s001.xlsx-Supplementary_Table_1-Unnamed_4
Genes (238): ABAT, ABCC1, ABCG2, ACACA, ACP3, ADCY2, ADH1B, ADH1C, ADIPOQ, ADRA1B, ADRA1D, ADRA2A, ADRB1, ADRB2, AHRR, AHSA1, AKR1B10, AKR1C1, AKR1C3, AKT1, ALOX5, APOB, APP, AZIN1, BAD, BAX, BCL2, BCL2L11, BIRC5, CA2, CACNA2D1, CASP3, CASP7, CASP8, CASP9, CAT, CAV1, CCL24, CCNA2, CCNB1, CCND1, CD14, CD163, CD40LG, CDK1, CDK2, CDK4, CDKN1A, CES1, CHEK1, CHEK2, CHRM1, CHRM2, CHRM3, CHRM4, CHRM5, CHRNA2, CHUK, CLDN4, COL1A1, COL3A1, CREB1, CRP, CTNNB1, CTRB1, CTSD, CUTA, CXCL10, CXCL11, CXCL2, CXCL8, CYP19A1, CYP1A1, CYP1A2, CYP1B1, CYP3A4, DCAF5, DIO1, DPP4, DRD1, DUOX2, E2F1, E2F2, EBAG9, EEF2K, EGF, EGFR, EIF6, ELK1, EPHB2, ERBB2, ERBB3, ESR2, F2RL2, F8, FASLG, FASN, FOS, FOSL2, GABRA1, GJA1, GOT1, GRIA2, GSK3B, GSR, GSTM1, GSTM2, GSTP1, HAS2, HIF1A, HK2, HMGCR, HMOX1, HSF1, HSP90AA1, HSPA5, HSPB1, HTR3A, ICAM1, IGF2, IGFBP3, IKBKB, IL10, IL1A, IL2RA, IL4, IL6, IRF1, IRS4, KCNH2, KDR, LBP, LDLRAD4, LTA4H, LYZL6, MAOA, MAOB, MAP2, MAPK10, MAPK13, MAPK14, MAPK3, MBLAC1, MCL1, MDM2, MET, MMP1, MMP10, MMP2, MMP3, MMP9, MPO, MTTP, MYC, NCF1, NCOA1, NCOA2, NDC80, NFE2L2, NFKBIA, NKX3-1, NOS2, NOS3, NPEPPS, NQO1, NR1I2, NR1I3, NR3C1, NR3C2, NUF2, OLR1, OPRD1, OPRM1, PARP1, PCNA, PCOLCE, PGRMC1, PKIA, PLA2G4B, PLAT, PLAU, PLB1, PLPP3, PON1, POR, PPARA, PPARD, PPARG, PPP3CA, PRKCA, PRKCB, PRSS1, PSMD3, PTGER3, PTGES, PTGS1, PTGS2, PYGM, RAF1, RASA1, RASSF10, RELA, RIPK2, RUNX1T1, RUNX2, RXRA, RXRB, SCN5A, SELE, SERPINE1, SLC2A4, SLC6A2, SLC6A3, SLC6A4, SLPI, SOAT1, SOAT2, SOD1, SPAG9, SPP1, SREBF1, STAT1, STAT3, SULT1A3, TFPI, TGFB1I1, THBD, TIMP1, TNFRSF10A, TOP1, TOP2A, TOP3B, TP53, TYR, UGT1A1, VCAM1, XDH, XIAP

Column: medi-104-e40255-s001.xlsx-Supplementary_Table_2-The_active_constituents_and_therapeutic_targets_of_SLXG
Genes (21): AHDC1, ANO6, BUB1B, CFTR, CNTN3, DRD3, ERAS, ERV3-1, FCGR3B, H3C1, HBD, L1CAM, MUC3A, MUC3B, NMNAT1, PMP22, RHAG, RHCE, SIPA1L3, TMPRSS6, TYR

Column: medi-104-e40255-s001.xlsx-Supplementary_Table_2-Unnamed_4
Genes (53): AHDC1, ANO6, BCL2, BUB1B, CASP6, CER1, CFTR, CHRNA4, CLEC14A, CRLF1, DHFR, DYRK1B, EGFR, ETS1, ETS2, FANCG, FLCN, GH1, GHR, HPGDS, HTT, IL18, IL2, JAM3, KRAS, LAPTM4A, LBR, LIG3, LIG4, MIER1, MUC7, NCOA3, NMNAT1, OGG1, RAF1, REL, RHCE, SHOX2, SIPA1L3, SIRT6, SLC1A2, SLC4A1, SLC6A20, SLC6A8, SLIT2, SMYD5, SOCS2, STAM, STAM2, TDP1, USP8, VEGFB, WAS

Column: medi-104-e40255-s001.xlsx-Supplementary_Table_2-Unnamed_5
Genes (123): ACACA, ACOX1, ACTC1, ADIPOQ, ADIPOR2, AEBP1, AFP, AGER, AHSG, AKR1A1, AKT1, ALB, APOA1, APOB, APOC3, ATP5F1E, BCAP31, BMP4, CCL2, CD36, CETP, CHIT1, CRP, CXCL8, CXCR6, CYP2E1, DGAT2, DNAJB12, DPP4, DUSP22, ESR1, FABP1, FABP2, FABP4, FASN, FGF19, FGF21, FTO, GCG, GDF15, GGT1, GNAI2, GPBAR1, GPT, GREM1, GSTP1, HFE, HGF, HILPDA, HMGCR, HNF4A, HP, HSD11B1, HSD17B13, IL11, IL17A, IL1B, IL6, INS, INSIG1, INSR, IRS1, KRT18, LEP, LEPR, LGALS3, LGALS3BP, LOXL1, LPL, MAP3K14, MAP3K5, MAPK8, MAT1A, MBOAT7, MLXIPL, MMP9, MSR1, MTHFR, MTTP, NLRP3, NOS3, NPPB, NR1H4, OSM, OTUB1, PCOLCE, PCSK9, PEMT, PNPLA3, PPARA, PPARG, PPARGC1A, PRDX1, PTX3, RBP4, RETN, RNF5, RUNX3, SCARB1, SCD, SERPINE1, SIRT1, SLC17A5, SLC25A13, SLC2A4, SOD2, SPHK1, SREBF1, SREBF2, STAR, SYVN1, TCF7L2, TGFB1, THBS1, THBS2, TIMP1, TM6SF2, TNF, TNFRSF1A, TRAF6, UCP2, VTN, WTAP

Column: medi-104-e40255-s001.xlsx-Supplementary_Table_3-The_drug-disease_intersection_targets
Genes (153): ACOX1, ACTC1, ADIPOR2, AEBP1, AFP, AGER, AHDC1, AHSG, AKR1A1, ALB, ANO6, APOA1, APOC3, ATP5F1E, BCAP31, BMP4, BUB1B, CASP6, CCL2, CD36, CER1, CETP, CFTR, CHIT1, CHRNA4, CLEC14A, CRLF1, CXCR6, CYP2E1, DGAT2, DHFR, DNAJB12, DUSP22, DYRK1B, ESR1, ETS1, ETS2, FABP1, FABP2, FABP4, FANCG, FGF19, FGF21, FLCN, FTO, GCG, GDF15, GGT1, GH1, GHR, GNAI2, GPBAR1, GPT, GREM1, HFE, HGF, HILPDA, HNF4A, HP, HPGDS, HSD11B1, HSD17B13, HTT, IL11, IL17A, IL18, IL1B, IL2, INS, INSIG1, INSR, IRS1, JAM3, KRAS, KRT18, LAPTM4A, LBR, LEP, LEPR, LGALS3, LGALS3BP, LIG3, LIG4, LOXL1, LPL, MAP3K14, MAP3K5, MAPK8, MAT1A, MBOAT7, MIER1, MLXIPL, MSR1, MTHFR, MUC7, NCOA3, NLRP3, NMNAT1, NPPB, NR1H4, OGG1, OSM, OTUB1, PCSK9, PEMT, PNPLA3, PPARGC1A, PRDX1, PTX3, RBP4, REL, RETN, RHCE, RNF5, RUNX3, SCARB1, SCD, SHOX2, SIPA1L3, SIRT1, SIRT6, SLC17A5, SLC1A2, SLC25A13, SLC4A1, SLC6A20, SLC6A8, SLIT2, SMYD5, SOCS2, SOD2, SPHK1, SREBF2, STAM, STAM2, STAR, SYVN1, TCF7L2, TDP1, TGFB1, THBS1, THBS2, TLR4, TM6SF2, TNF, TNFRSF1A, TRAF6, UCP2, USP8, VEGFB, VTN, WAS, WTAP

Column: medi-104-e40255-s001.xlsx-Supplementary_Table_3-Unnamed_1
Genes (214): ABAT, ABCC1, ABCG2, ACP3, ADCY2, ADH1B, ADH1C, ADRA1B, ADRA1D, ADRA2A, ADRB1, ADRB2, AHRR, AHSA1, AKR1B10, AKR1C1, AKR1C3, ALOX5, APP, AZIN1, BAD, BAX, BCL2L11, BIRC5, CA2, CACNA2D1, CASP3, CASP7, CASP8, CASP9, CAT, CAV1, CCL24, CCNA2, CCNB1, CCND1, CD14, CD163, CD40LG, CDK1, CDK2, CDK4, CDKN1A, CES1, CHEK1, CHEK2, CHRM1, CHRM2, CHRM3, CHRM4, CHRM5, CHRNA2, CHUK, CLDN4, COL1A1, COL3A1, CREB1, CTNNB1, CTRB1, CTSD, CUTA, CXCL10, CXCL11, CXCL2, CYP19A1, CYP1A1, CYP1A2, CYP1B1, CYP3A4, DCAF5, DIO1, DRD1, DUOX2, E2F1, E2F2, EBAG9, EEF2K, EGF, EIF6, ELK1, EPHB2, ERBB2, ERBB3, ESR2, F2RL2, F8, FASLG, FOS, FOSL2, GABRA1, GJA1, GOT1, GRIA2, GSK3B, GSR, GSTM1, GSTM2, HAS2, HIF1A, HK2, HMOX1, HSF1, HSP90AA1, HSPA5, HSPB1, HTR3A, ICAM1, IGF2, IGFBP3, IKBKB, IL10, IL1A, IL2RA, IL4, IRF1, IRS4, KCNH2, KDR, LBP, LDLRAD4, LTA4H, LYZL6, MAOA, MAOB, MAP2, MAPK10, MAPK13, MAPK14, MAPK3, MBLAC1, MCL1, MDM2, MET, MMP1, MMP10, MMP2, MMP3, MPO, MYC, NCF1, NCOA1, NCOA2, NDC80, NFE2L2, NFKBIA, NKX3-1, NOS2, NPEPPS, NQO1, NR1I2, NR1I3, NR3C1, NR3C2, NUF2, OLR1, OPRD1, OPRM1, PARP1, PCNA, PGRMC1, PKIA, PLA2G4B, PLAT, PLAU, PLB1, PLPP3, PON1, POR, PPARD, PPP3CA, PRKCA, PRKCB, PRSS1, PSMD3, PTGER3, PTGES, PTGS1, PTGS2, PYGM, RASA1, RASSF10, RELA, RIPK2, RUNX1T1, RUNX2, RXRA, RXRB, SCN5A, SELE, SLC6A2, SLC6A3, SLC6A4, SLPI, SOAT1, SOAT2, SOD1, SPAG9, SPP1, STAT1, STAT3, SULT1A3, TFPI, TGFB1I1, THBD, TNFRSF10A, TOP1, TOP2A, TOP3B, TP53, TYR, UGT1A1, VCAM1, XDH, XIAP

Column: medi-104-e40255-s001.xlsx-Supplementary_Table_3-Unnamed_2
Genes (24): ACACA, ADIPOQ, AKT1, APOB, BCL2, CRP, CXCL8, DPP4, EGFR, FASN, GSTP1, HMGCR, IL6, MMP9, MTTP, NOS3, PCOLCE, PPARA, PPARG, RAF1, SERPINE1, SLC2A4, SREBF1, TIMP1
